Paper: PMC12129530
Source: Rummagene, which extracts columns of genes from supplementary tables. Genes are given as human symbols even where the study used another organism, and not in the table's order.

Column: medi-104-e42426-s001.xlsx-S4-Unnamed_2; medi-104-e42426-s001.xlsx-S5-Unnamed_2; medi-104-e42426-s001.xlsx-S9-Unnamed_2; medi-104-e42426-s001.xlsx-S10-Unnamed_2
Genes (69): CD244, IL13, IL5, IL4, SIRT2, NGF, CXCL6, IL2, TGFA, IL20RA, CCL4, TNF, IL17C, CCL7, CXCL10, CXCL5, TSLP, CXCL9, CCL8, CCL25, NTF3, CD274, LTA, CSF1, ARTN, OSM, IL22RA1, CCL13, CCL2, TNFSF14, AXIN1, IL10RB, ADA, IL6, CST5, MMP10, IL17A, DNER, CCL23, HGF, FGF19, CDCP1, TNFSF11, S100A12, SLAMF1, CCL20, CD6, IFNG, IL7, SULT1A1, LIF, CCL28, NRTN, CX3CL1, TNFRSF11B, CD40, CCL19, IL10, IL10RA, IL18, TNFSF12, IL2RB, LIFR, CD5, KITLG, CXCL1, TNFRSF9, CXCL11, TNFSF10
